Gene lists read by software from the paper's tables and supplementary files (Rummagene). Names were converted to human gene symbols, whatever the organism studied; row order is not kept.

Genes (18): BTRC, CSNK1A1L, CTBP2, FRAT1, FRAT2, FZD5, FZD7, FZD8, GSK3B, MAP3K7, PLCB2, PRICKLE2, SFRP5, TCF7L2, WNT10A, WNT5A, WNT6, WNT8B
Column: 1471-2407-14-450-S2.csv--GENE_SYMBOL
Caption: samples (Additional file 1) with aCGH analysis performed on their genomic DNA (Additional file **2**)  Additional file 2The significant deletion of Wnt signal pathway genes  Click here for file

Paper: PMC4074405
